Gene lists read by software from the paper's tables and supplementary files (Rummagene). Names were converted to human gene symbols, whatever the organism studied; row order is not kept.

Genes (2285): A2M, AASDH, AASS, AATF, ABCA1, ABCA10, ABCA4, ABCB11, ABCC11, ABCD2, ABCD3, ABHD4, ABHD6, ABI3BP, ABL2, ABLIM1, ABLIM2, ABR, ABT1, ABTB2, ACAD8, ACE, ACER3, ACKR1, ACKR5, ACO1, ACOXL, ACSM4, ACSM5, ACSS3, ACTN2, ACVR2B, ACYP2, ADAM9, ADAMTS12, ADAMTS15, ADAMTS16, ADAMTS18, ADAMTS2, ADAMTS4, ADAMTS9, ADAMTSL1, ADAMTSL4, ADCY2, ADCY6, ADCY7, ADCY8, ADCYAP1R1, ADD3, ADGRB2, ADGRB3, ADGRL3, ADH5, ADRA1A, AEN, AFF4, AFG2A, AFTPH, AGAP1, AGBL1, AGBL2, AGK, AGMO, AGO4, AGPAT4, AHDC1, AHI1, AIG1, AK2, AK5, AK7, AKAP10, AKAP13, AKT3, ALB, ALCAM, ALDH1A2, ALDH1L1, ALDH1L2, ALDH5A1, ALG9, ALOX15B, AMFR, AMIGO3, AMOTL1, AMOTL2, AMPD2, AMPH, ANAPC11, ANGPT4, ANK1, ANK3, ANKFN1, ANKH, ANKHD1, ANKLE2, ANKS1B, ANKS4B, ANKUB1, ANO10, ANO2, ANO4, ANPEP, ANTXR1, ANTXR2, ANXA10, ANXA6, AOAH, AOC2, AP1M1, AP3B2, AP5Z1, APBB2, APCDD1L, APP, APPBP2, ARAP1, ARAP2, ARB2A, ARFGAP3, ARFGEF3, ARG1, ARG2, ARHGAP10, ARHGAP15, ARHGAP20, ARHGAP22, ARHGAP44, ARHGAP5, ARHGEF10L, ARHGEF12, ARHGEF18, ARHGEF3, ARHGEF7, ARL15, ARMC12, ARMH2, ARMH3, ARPC2, ARPP21, ARSJ, ARVCF, ASAP1, ASAP3, ASB3, ASCC1, ASCC2, ASIC2, ASIC4, ASPA, ASPG, ASPSCR1, ASTN2, ASXL3, ATF6, ATF7IP2, ATG4C, ATG7, ATP10D, ATP13A4, ATP2B1, ATP2B2, ATP2C1, ATP2C2, ATP5IF1, ATP5PD, ATP6V0A1, ATP7B, ATP8A2, ATP8B4, ATP9A, ATR, ATRNL1, ATXN7L1, AZIN2, B3GALT1, B3GNT4, B4GALT5, BABAM2, BACH2, BAIAP2L2, BANK1, BARD1, BAZ1B, BBS9, BBX, BCAS3, BCL11A, BCL11B, BCL2L14, BCL9, BCLAF1, BCO2, BCR, BDH1, BEND5, BFAR, BFSP2, BHMT, BICC1, BICD1, BICD2, BIN1, BLMH, BLTP3A, BLTP3B, BMP7, BMPER, BMPR1B, BMS1, BNIP1, BNIP2, BOC, BOK, BORA, BPIFC, BRAT1, BRCA1, BRD10, BRI3BP, BRINP1, BRINP3, BRIP1, BRPF3, BTBD7, BTBD9, BTN2A2, BTRC, BYSL, C11orf65, C18orf54, C19orf38, C1QL1, C1QTNF6, C1orf115, C1orf87, C2, C22orf23, C2orf69, C4orf17, C4orf51, C5, C6, C6orf62, C7, C9, CA10, CAB39L, CABCOCO1, CACHD1, CACNA1D, CACNA1E, CACNA1I, CACNA2D1, CACNA2D3, CACNB3, CACNG6, CACNG7, CACUL1, CADM2, CADM3, CADPS2, CALB2, CALCRL, CALM3, CALN1, CAMK1D, CAMK2D, CAPN8, CAPZB, CARD11, CARMIL1, CATSPERG, CAV3, CBFA2T3, CBX6, CCBE1, CCDC12, CCDC13, CCDC141, CCDC178, CCDC18, CCDC50, CCDC69, CCDC70, CCDC73, CCDC8, CCDC83, CCDC85A, CCDC91, CCDC93, CCDC97, CCL16, CCL20, CCR3, CCR5, CCSER1, CCSER2, CD163, CD244, CD300H, CD44, CD48, CD6, CD84, CDADC1, CDC14A, CDC42BPA, CDCA7, CDH13, CDH17, CDH23, CDH26, CDH4, CDH7, CDHR2, CDK10, CDK5RAP2, CDK5RAP3, CDKAL1, CDKL2, CDKL3, CDON, CDYL, CELF2, CEMIP, CEP112, CEP120, CEP126, CEP128, CEP162, CEP250, CEP295, CEP41, CEP55, CEP85, CEP85L, CERCAM, CERKL, CERS3, CERS6, CFAP157, CFAP20DC, CFAP263, CFAP299, CFAP61, CFAP70, CFAP97, CFI, CFL2, CGRRF1, CHCHD2, CHD1, CHD2, CHD3, CHD5, CHD6, CHD9, CHDH, CHEK2, CHI3L1, CHLSN, CHORDC1, CHPF, CHST11, CHST9, CHSY1, CIC, CIMAP2, CIMIP1, CLASP1, CLASP2, CLCA1, CLDN10, CLEC16A, CLEC2L, CLIP1, CLIP2, CLIP4, CLMN, CLOCK, CLPB, CLRN1, CLSTN2, CLTC, CLVS2, CLYBL, CMIP, CMTR1, CNBD1, CNDP1, CNDP2, CNGA4, CNGB3, CNOT2, CNOT6, CNOT6L, CNST, CNTLN, CNTN3, CNTN4, CNTN5, CNTN6, CNTNAP5, COBL, COBLL1, COG3, COG5, COG7, COL12A1, COL14A1, COL15A1, COL17A1, COL19A1, COL22A1, COL23A1, COL24A1, COL25A1, COL28A1, COL4A3, COL5A1, COL5A2, COL6A6, COL8A1, COL9A1, COLEC12, COMMD1, COMMD7, COP1, COPG2, COQ3, COQ8B, CORIN, CORO2B, CORO6, COX10, CPA3, CPB1, CPD, CPE, CPLX1, CPN1, CPNE2, CPNE4, CPNE8, CPQ, CPSF3, CPXM2, CRACR2A, CREBBP, CRELD2, CRIPT, CRPPA, CRY1, CRYZ, CSF2RB, CSF3R, CSGALNACT1, CSMD1, CSMD2, CSMD3, CSNK1G3, CSRP1, CSTPP1, CTIF, CTLA4, CTNNA2, CTNNA3, CTNNBL1, CTNND2, CUL5, CUX2, CXADR, CXCL3, CYB5B, CYB5R5, CYBA, CYP2S1, CYP39A1, CYP4B1, CYP4F22, CYRIA, DAAM1, DAB1, DACH1, DAD1, DAZAP2, DBH, DBNDD1, DCAF1, DCAF6, DCBLD2, DCC, DCDC1, DCDC2, DCHS2, DCTN1, DCTN4, DCUN1D5, DDAH1, DDR1, DDX1, DDX10, DDX17, DDX21, DDX23, DDX25, DDX46, DEF8, DENND11, DENND1A, DENND1B, DENND4A, DEPDC5, DGKB, DGKG, DHCR7, DHRS12, DHX15, DHX16, DHX33, DHX8, DIABLO, DIAPH3, DLG2, DLGAP1, DLGAP2, DLGAP4, DMGDH, DMRT1, DMXL2, DNA2, DNAH11, DNAH2, DNAH3, DNAH5, DNAH6, DNAH7, DNAH9, DNAJA3, DNAJA4, DNAJC11, DNAJC12, DNAJC13, DNAJC24, DNAJC27, DNAJC3, DNAJC8, DNER, DNTTIP2, DOCK1, DOCK2, DOCK3, DOCK4, DOCK9, DOK1, DOK5, DONSON, DPEP1, DPF3, DPP10, DPP6, DPPA2, DPY19L2, DRAM1, DRAP1, DRC10, DRC11, DRC4, DSCAM, DSCAML1, DSP, DST, DTD1, DTD2, DTNA, DTNB, DTX4, DYNC2H1, DYNC2I1, DYNC2LI1, DYSF, DZIP3, EBF1, EBF3, EBF4, ECE1, ECH1, ECI2, ECM1, EDIL3, EDN2, EEA1, EED, EEF1AKMT2, EEFSEC, EEIG1, EFCAB3, EFCAB9, EFEMP1, EFHB, EFL1, EFR3A, EGLN3, EHMT1, EIF2AK3, EIF2B3, EIF3L, EIF4G3, EIF5B, ELAC1, ELAPOR2, ELF5, ELK3, ELOVL6, ELP3, EMB, EMC1, EMID1, EML1, ENAH, ENOX1, ENPP1, ENPP2, ENTREP1, ENTREP2, EPB41, EPB41L1, EPB41L4A, EPB41L4B, EPHA3, EPHA5, EPHA6, EPHB1, EPM2AIP1, EPS15L1, ERAP2, ERBB4, ERC1, ERC2, ERG, ERGIC1, ESPNL, ESR1, ESRRB, ESRRG, ESYT3, ETAA1, ETFA, ETS1, ETV6, EVI5, EVPL, EXOC2, EXOC4, EXOC6, EXOSC7, EXPH5, EXT1, EXTL1, EXTL3, EYA1, EYA3, EYA4, EZH2, EZR, F13B, FAAH, FAF1, FAH, FAM124A, FAM135B, FAM13C, FAM149B1, FAM168B, FAM169A, FAM193A, FAM20C, FAM217A, FAM221A, FAM3D, FAM47E, FAM53B, FAM78B, FAM91A1, FANCA, FANCC, FANCL, FAP, FARP1, FARSB, FBH1, FBN2, FBXL13, FBXL17, FBXL6, FBXO36, FBXO38, FBXO4, FBXO7, FCER2, FCGR1A, FCRL4, FCRL6, FER, FEZ1, FGB, FGD3, FGF12, FGF14, FGF2, FGF21, FGGY, FGL1, FHAD1, FHIP2A, FHIT, FHL5, FHOD3, FILIP1, FIRRM, FLT4, FMNL2, FMO5, FN3K, FNBP4, FNDC1, FNDC3A, FNTB, FOXJ2, FOXK1, FOXO1, FOXO3, FOXP1, FOXP2, FOXRED1, FRAS1, FREM2, FRMD3, FRMD4B, FRMPD2, FRY, FRZB, FSCN1, FSTL4, FSTL5, FTCDNL1, FTO, FUCA1, FUT1, FYB1, GAB1, GAB2, GABBR1, GABRB2, GABRG2, GABRG3, GABRR2, GADL1, GALK2, GALNT1, GALNT14, GALNT15, GALNT17, GALNT18, GALNT2, GALNT7, GALNTL6, GAREM1, GART, GAS6, GAS7, GASK1B, GATA4, GATAD1, GATC, GBA3, GBF1, GCA, GDF15, GEN1, GFM2, GFOD1, GFPT2, GIMAP8, GIPC1, GIT2, GKAP1, GLCCI1, GLDN, GLI3, GLIPR1L2, GLIS1, GLIS3, GLRA3, GLRB, GLT1D1, GMDS, GMNC, GMNN, GMPPB, GNA12, GNAQ, GNL2, GNPDA2, GNPTAB, GNS, GOLGA1, GOSR1, GPATCH1, GPATCH2, GPD1L, GPER1, GPHN, GPR161, GPR37, GPRC5C, GPSM2, GPX6, GRAMD1C, GRAMD2B, GRB14, GRB7, GREB1, GRIA1, GRIA4, GRID2, GRIK1, GRIK2, GRIK3, GRIK4, GRIK5, GRIN2A, GRIN2B, GRIN3A, GRIP1, GRK3, GRK4, GRK5, GRM1, GRM2, GRM4, GRM7, GRM8, GSDMA, GSE1, GSG1L, GSPT1, GSS, GSTCD, GTF2A1L, GTF2E2, GTF2H4, GTF2I, GTPBP1, GTPBP4, GXYLT2, GYG1, H1-1, H1-2, H2AC6, H2BC18, H2BC3, H3C13, HADH, HAL, HAO1, HAPLN2, HBEGF, HCN1, HCRTR2, HDAC9, HDIP1, HEATR5A, HEATR5B, HECTD1, HECTD2, HECTD3, HECW1, HECW2, HEPACAM2, HERC4, HFE, HGF, HGSNAT, HHAT, HHIP, HIBADH, HIPK2, HLCS, HMCES, HNF4A, HNMT, HOMER1, HOOK3, HORMAD1, HPSE, HS3ST4, HS3ST5, HS6ST3, HSD17B11, HSD17B4, HSF2BP, HSPA12B, HTR2A, HTR4, HUNK, HUS1, IDH3B, IFNAR2, IFNLR1, IFRD1, IFT80, IGF1, IGLON5, IGSF11, IGSF21, IGSF3, IKZF1, IKZF2, IL17RB, IL18R1, IL1R1, IL26, IL5RA, ILDR1, ILDR2, ILRUN, IMMP2L, IMPA1, IMPG1, INO80C, INPP4A, INPP4B, INPP5D, INSC, INSIG1, INTS15, IPCEF1, IQCF2, IQCM, IQSEC3, IREB2, ISM1, ITFG1, ITGA11, ITGA6, ITGA9, ITGAE, ITGBL1, ITM2B, ITPKB, ITPR1, ITPR3, ITPRID1, JADE2, JAK1, JAK2, JAM2, JARID2, JAZF1, JMJD1C, JPH1, JPH2, KALRN, KAT7, KATNAL2, KAZN, KBTBD12, KCNAB1, KCNAB2, KCNC2, KCND3, KCNH7, KCNH8, KCNIP1, KCNIP4, KCNJ3, KCNK10, KCNK13, KCNK2, KCNK9, KCNMA1, KCNMB1, KCNMB4, KCNN2, KCNQ3, KCNQ5, KCNS2, KCNS3, KCNU1, KCTD8, KDELR3, KDM1A, KDM3A, KDM3B, KDM4A, KDM4B, KDM4C, KDR, KHDC4, KHDRBS1, KHDRBS2, KHDRBS3, KIAA0319, KIAA0319L, KIAA0825, KIAA0930, KIAA1328, KIDINS220, KIF11, KIF15, KIF16B, KIF1B, KIF21A, KIF26A, KIF26B, KIF5C, KIF6, KIF9, KIFC1, KIFC3, KIRREL3, KIT, KIZ, KLF12, KLF5, KLHL1, KLHL14, KLHL25, KLHL29, KMT2C, KRAS, KRT14, KRT35, KRT40, KSR1, KTN1, L3HYPDH, L3MBTL3, LACTBL1, LAMA1, LAMA2, LAMA3, LAMC3, LARGE1, LARP1B, LARS2, LBX1, LCK, LDB2, LDLRAD3, LDLRAP1, LECT2, LEF1, LEKR1, LEMD2, LEO1, LGI1, LGI2, LGI4, LHCGR, LHFPL6, LHPP, LIMK1, LIN52, LIN7A, LIN9, LINGO1, LIPC, LIPI, LIPT1, LITAF, LLGL2, LMBR1, LMF1, LMOD1, LMTK1, LMTK2, LMX1A, LMX1B, LNX1, LONP2, LOXHD1, LOXL3, LPIN1, LPIN2, LRBA, LRIG2, LRIG3, LRMDA, LRP1B, LRP6, LRRC17, LRRC20, LRRC25, LRRC38, LRRC43, LRRC45, LRRC69, LRRFIP2, LRRTM4, LRTM2, LSAMP, LSG1, LSM4, LSS, LTBP1, LY9, LYPD1, M1AP, MAB21L3, MACC1, MACF1, MACO1, MACROD2, MACROH2A1, MAGI1, MAGI2, MAGI3, MAK, MAML2, MAP10, MAP2K5, MAP3K10, MAP3K4, MAP3K7CL, MAP4K5, MAP7, MAPK1, MAPK11, MAPK13, MAPKAP1, MAPRE2, MAPT, MARCHF1, MARCHF11, MARCHF6, MARK4, MAX, MBIP, MBNL1, MCC, MCOLN3, MCTP1, MCTP2, MCUB, MDFIC, MDFIC2, MDGA2, MDH1, MDH1B, ME1, MECOM, MED13L, MED20, MED21, MED26, MEF2C, MEGF10, MEGF11, MEIKIN, MEP1A, METTL14, METTL16, MGAM, MGAT5, MIB1, MICU3, MIEF1, MINAR1, MINDY4B, MIOS, MIPOL1, MITF, MLC1, MLH1, MLIP, MMAA, MME, MMP16, MMP24, MMP25, MMRN1, MMS22L, MMUT, MNMIP1, MNX1, MON2, MORC1, MPPED2, MPV17L2, MPZL1, MPZL2, MR1, MRAP2, MRE11, MRI1, MROH7, MROH9, MRPL16, MRPL18, MRPL36, MRPL39, MRPL58, MRPS31, MS4A5, MSH2, MSI2, MT2A, MTA3, MTCL1, MTHFD1, MTHFD1L, MTMR12, MTREX, MVD, MYBPC1, MYDGF, MYH2, MYL11, MYL6, MYLK2, MYLK3, MYO18B, MYO1B, MYO1D, MYO1E, MYO3B, MYO6, MYO7B, MYO9A, MYOC, MYOF, MYOM2, MYRFL, MYRIP, MYT1, NAALAD2, NAALADL2, NAB1, NADK2, NALCN, NALF1, NAT9, NAV3, NBAS, NBEAL2, NCALD, NCAM1, NCAM2, NCAPG2, NCAPH, NCBP2, NCEH1, NCKAP1, NCKAP5, NCOA2, NCOA7, NCOR2, NDUFA3, NDUFAF5, NEDD1, NEDD4L, NEDD9, NEFM, NEGR1, NEK10, NEK11, NEK3, NELL2, NETO2, NEUROD4, NFIA, NGDN, NGEF, NHERF1, NHLRC3, NHLRC4, NHSL1, NINJ2, NIPSNAP1, NKAIN2, NKX2-3, NLGN1, NLRC4, NLRP3, NLRP8, NMD3, NME5, NME7, NMNAT2, NMU, NOD2, NOL4L, NOP14, NOPCHAP1, NOS2, NOTCH1, NPB, NPHP4, NPLOC4, NR1D2, NR2C1, NR6A1, NRBF2, NRCAM, NRG1, NRG2, NRG3, NRXN1, NRXN3, NSG1, NSG2, NSL1, NSMCE1, NSMCE2, NT5DC1, NTM, NTN1, NTN4, NTNG2, NTRK3, NTSR2, NUAK1, NUBP1, NUBPL, NUCB2, NUDCD1, NUDT6, NUFIP1, NUP160, NUP214, NVL, NWD1, NXNL2, NXPH1, NYAP2, OAS1, OLFM1, OLFML2B, OPCML, OR14J1, OR2AK2, OR2B3, OR5P3, ORAI1, ORC3, ORC4, ORC6, OSBP2, OSBPL10, OSBPL3, OSBPL6, OSBPL8, OSR2, OTOF, OTOG, OTUD3, OTUD4, OTUD7A, OXCT1, OXCT2, OXR1, OXSR1, P2RX3, PACC1, PACRG, PACS2, PADI1, PAFAH1B1, PAFAH1B3, PAK1, PAK2, PAK5, PALD1, PALMD, PALS2, PAM, PAPPA, PAPPA2, PAPSS1, PARD3B, PARM1, PARN, PARP8, PARVA, PATJ, PAX2, PAX3, PAX8, PAX9, PAXBP1, PBX1, PBX4, PCBD2, PCCA, PCDH15, PCDH17, PCDH9, PCMTD2, PCSK5, PCYT2, PDCL2, PDE10A, PDE11A, PDE1A, PDE1C, PDE2A, PDE3A, PDE4DIP, PDE5A, PDE6D, PDGFRA, PDIA5, PDSS2, PDZD2, PDZD8, PDZRN3, PEAK1, PEBP4, PELP1, PGBD1, PGPEP1, PGR, PHACTR1, PHACTR2, PHACTR4, PHF14, PHF2, PHF21B, PHKB, PHLDB2, PHYHIPL, PICALM, PID1, PIEZO1, PIF1, PIGK, PIGN, PIK3C3, PIK3CG, PIK3R4, PIM1, PIWIL4, PKD2L1, PKHD1, PKN2, PKNOX2, PKP2, PLA2G4A, PLB1, PLBD1, PLCB1, PLCE1, PLCG2, PLCXD3, PLCZ1, PLD5, PLEKHA5, PLEKHA7, PLEKHA8, PLEKHH2, PLEKHS1, PLPP1, PLPP3, PLPPR1, PLXDC1, PLXNA4, PLXNB2, PML, PNLDC1, PNLIP, PNMA1, POC1A, POFUT3, POLN, POLR1C, POLR2B, POLR3B, POM121L2, POMGNT1, PON1, POP4, POU2F1, POU6F2, PPA1, PPARD, PPARGC1B, PPFIBP1, PPFIBP2, PPHLN1, PPIC, PPIE, PPIL2, PPM1D, PPM1L, PPP1R17, PPP1R1C, PPP1R36, PPP1R7, PPP1R9A, PPP2R2B, PPP2R2C, PPP2R3A, PPP2R5C, PPP2R5D, PPP3CA, PPP5C, PRDM2, PRDM4, PRDM5, PREP, PRICKLE2, PRIM2, PRKAA2, PRKACB, PRKAG2, PRKAR2B, PRKCA, PRKCE, PRKCZ, PRKD1, PRKG1, PRKN, PRLR, PROM1, PROM2, PRORP, PROS1, PROSER1, PRPF18, PRPF19, PRPF40A, PRR19, PRR35, PRR5, PRR5L, PRRC2C, PRSS38, PRSS53, PRSS54, PRTG, PRXL2A, PRXL2B, PSD3, PSMA6, PSMC3, PSMD3, PSMD4, PSME3IP1, PTCH1, PTDSS1, PTGER1, PTGER3, PTGFRN, PTPN11, PTPN13, PTPN21, PTPRA, PTPRB, PTPRC, PTPRD, PTPRE, PTPRK, PTPRM, PTPRO, PTPRQ, PTPRR, PTPRT, PTPRU, PTRH2, PTTG1IP, PUM1, PUS7, PVALB, PVR, PWWP2A, PXDN, PXN, PXYLP1, PYGB, QRFPR, QTGAL, QTMAN, RAB11FIP3, RAB1A, RAB31, RAB37, RAB3A, RABGGTA, RAD54B, RADIL, RAF1, RALGPS2, RALYL, RAP1GAP2, RAPGEF1, RAPGEF4, RAPGEF6, RAPSN, RASGEF1B, RASGEF1C, RASSF3, RASSF9, RBFOX1, RBFOX3, RBM24, RBM28, RBM46, RBMS3, RBPMS, RCL1, RDH11, RDX, RECQL5, REDIC1, REEP2, REL, REXO4, RFC2, RFTN1, RFX4, RFX5, RFX6, RGL1, RGS21, RGS22, RGS6, RGS7, RGS9, RHBDD1, RHBDD3, RHBG, RHOBTB1, RHPN1, RHPN2, RIC1, RIMBP2, RIMOC1, RIMS1, RIMS2, RIMS4, RIOK1, RIPOR2, RNF11, RNF123, RNF139, RNF144A, RNF169, RNF183, RNF212B, RNF216, RNF4, RNF43, RNF8, RNGTT, RNPC3, ROBO2, ROCK1, ROR1, RORA, RORB, RPH3A, RPH3AL, RPRD2, RPS6KA2, RPS6KC1, RPS9, RPTOR, RPUSD4, RRP1B, RSF1, RSPO2, RSPO3, RSPO4, RTCB, RTKN2, RTN1, RTN4, RTN4RL1, RUNX2, RWDD4, RXRA, RYK, RYR2, SACK1A, SACK1F, SACK1G, SAG, SAMD8, SAMD9, SAMTOR, SAP130, SASS6, SAXO1, SC5D, SCAMP1, SCAPER, SCARA3, SCCPDH, SCFD1, SCFD2, SCG2, SCGN, SCHIP1, SCIN, SCLT1, SCLY, SCN10A, SCN11A, SCN4B, SCP2, SCPEP1, SCUBE1, SDC2, SDCCAG8, SDK1, SDK2, SEC13, SEC14L1, SEC22A, SEC23IP, SEC24A, SEC24B, SELENOF, SEMA3A, SEMA3D, SEMA3E, SEMA4D, SEMA5A, SEPTIN1, SEPTIN2, SERAC1, SERGEF, SERPING1, SESTD1, SETD2, SETD7, SETDB2, SETX, SEZ6L, SF3B1, SFI1, SFMBT2, SFPQ, SFTA2, SGCD, SGCE, SGCZ, SGIP1, SGMS1, SGMS2, SH2D4B, SH3BGR, SH3BP2, SH3BP5, SH3D19, SH3GL2, SH3PXD2A, SH3PXD2B, SH3RF2, SH3RF3, SHC3, SHC4, SHCBP1, SHCBP1L, SHISA6, SHLD2, SHPK, SHTN1, SIAH3, SIK2, SIL1, SIM1, SIPA1L3, SIRT1, SKIC3, SKIC8, SLAMF1, SLBP, SLC10A2, SLC10A7, SLC12A1, SLC12A8, SLC13A1, SLC14A1, SLC15A3, SLC16A7, SLC16A8, SLC17A1, SLC17A2, SLC17A3, SLC17A8, SLC18A1, SLC19A2, SLC22A15, SLC22A23, SLC22A5, SLC23A2, SLC24A3, SLC24A4, SLC25A1, SLC25A13, SLC25A15, SLC25A21, SLC25A23, SLC25A26, SLC25A27, SLC25A48, SLC26A7, SLC26A8, SLC27A6, SLC28A3, SLC2A13, SLC2A9, SLC30A2, SLC30A7, SLC35B1, SLC35F1, SLC35F3, SLC35F4, SLC35F6, SLC38A11, SLC38A12, SLC38A6, SLC41A1, SLC41A2, SLC44A3, SLC44A5, SLC45A1, SLC4A8, SLC5A10, SLC67A2, SLC6A11, SLC6A6, SLC7A11, SLC7A9, SLC8B1, SLC9A2, SLC9A9, SLIT2, SLIT3, SLK, SMAD3, SMAD4, SMAGP, SMAP2, SMARCA2, SMARCAD1, SMARCC1, SMARCC2, SMC6, SMG9, SMIM17, SMIM28, SMOC2, SMYD1, SMYD3, SNAI3, SNAP25, SNAPC1, SNCA, SNCAIP, SNRK, SNX24, SNX29, SNX31, SNX6, SNX7, SOCS2, SON, SORBS1, SORCS1, SORCS2, SORCS3, SORL1, SOX5, SOX6, SP4, SPAG16, SPATA1, SPATA17, SPATA2, SPATA22, SPATA6L, SPATA7, SPATC1, SPATC1L, SPATS2, SPDYA, SPECC1L, SPEF2, SPG21, SPHKAP, SPICE1, SPIRE2, SPMIP11, SPMIP7, SPOCD1, SPOCK1, SPON1, SPOP, SPTA1, SPTLC1, SPTLC2, SPTSSA, SQSTM1, SRD5A3, SRGAP1, SRGAP3, SRPK2, SRRM4, SRSF9, SSH1, SSH2, SSR1, ST3GAL3, ST6GALNAC3, ST6GALNAC5, ST8SIA2, STAC, STARD10, STAU2, STIM1, STK10, STK25, STK3, STK32B, STK33, STK35, STK38L, STK39, STK4, STOML3, STOX1, STPG2, STRN3, STX3, STYX, SUB1, SUCO, SUDS3, SUGCT, SULT2A1, SUMF1, SUPT3H, SUPT7L, SURF1, SURF2, SURF4, SUSD1, SUSD4, SVEP1, SYCP1, SYK, SYN3, SYNDIG1, SYNE2, SYNJ2, SYT1, SYT10, SYT14, SYT17, SYTL3, TAAR5, TAAR9, TACC1, TAF1B, TAF4, TAFA1, TAFA4, TAGLN3, TAL1, TANC1, TARS2, TASP1, TATDN1, TBC1D30, TBC1D4, TBC1D5, TBC1D7, TBCD, TBX15, TBX5, TBXAS1, TC2N, TCERG1L, TCF15, TCF25, TDRD10, TDRD3, TDRD5, TDRD6, TDRD9, TEAD2, TEC, TECTA, TEKT1, TEKT5, TENM2, TENM3, TESC, TESPA1, TET1, TET3, TEX26, TEX264, TEX29, TF, TFAP2D, TG, TGFBI, TGFBR1, TGM1, TGM7, THEM4, THEMIS, THSD4, THSD7B, THTPA, THYN1, TIGIT, TIPE3, TJP2, TLCD3B, TLE3, TLN2, TLR10, TM4SF18, TM4SF19, TMC2, TMC6, TMCO4, TMED3, TMED8, TMEM108, TMEM116, TMEM117, TMEM130, TMEM131L, TMEM132A, TMEM132B, TMEM132C, TMEM132D, TMEM132E, TMEM135, TMEM144, TMEM161A, TMEM161B, TMEM165, TMEM168, TMEM221, TMEM232, TMEM26, TMEM260, TMEM268, TMEM39B, TMEM40, TMEM52B, TMEM54, TMEM71, TMPRSS11D, TMPRSS3, TMPRSS7, TMTC2, TMTC4, TNFRSF11B, TNFRSF18, TNFRSF21, TNFSF11, TNFSF18, TNIK, TNIP2, TNIP3, TNNI3K, TNRC6C, TNS3, TOGARAM2, TOM1L1, TOP2A, TPD52L1, TPGS2, TPH1, TPX2, TRABD2B, TRAK1, TRAK2, TRAPPC11, TRAPPC9, TRHDE, TRIAP1, TRIB2, TRIM10, TRIM26, TRIM27, TRIM38, TRIM40, TRIM44, TRIM65, TRIM9, TRIOBP, TRIP4, TRIQK, TRPC7, TRPM1, TRPM3, TRPM7, TRPS1, TRRAP, TSC22D1, TSHR, TSKS, TSLIG3A, TSPAN1, TSPAN18, TSPAN5, TTC17, TTC22, TTC28, TTC6, TTC8, TTF2, TTK, TTLL1, TTLL10, TTLL5, TTLL9, TUBB3, TUT4, TXK, TXLNA, TXNDC15, TXNRD3, TYW5, U2AF1, UBA5, UBAC2, UBASH3B, UBQLN4, UBQLNL, UBR4, UBXN11, UBXN7, UFD1, UFM1, UGGT1, UGGT2, UGT8, UHRF1, ULK2, ULK4, UNC13C, UNC5C, UNC79, UPB1, UPP2, URB1, UROD, USH2A, USP13, USP16, USP18, USP33, USP34, USP45, USPL1, UST, UTP11, UTP20, UTRN, UVSSA, VANGL1, VANGL2, VARS2, VAT1L, VAV2, VEPH1, VIPR2, VKORC1, VPS36, VPS4B, VPS53, VPS8, VPS9D1, VRK2, VSTM2L, VSTM4, VTI1A, VTI1B, VWA5B1, VWC2, WARS2, WASF1, WASHC5, WBP2NL, WDFY1, WDFY4, WDPCP, WDR12, WDR33, WDR35, WDR43, WDR59, WDR64, WDR70, WDR72, WHAMM, WHR1, WNT3A, WNT9A, WSB1, WTIP, WWOX, XIRP2, XPO5, XRCC4, XRN1, XYLB, YAP1, YES1, YJU2B, YLPM1, ZBTB16, ZBTB20, ZBTB25, ZBTB41, ZBTB7C, ZBTB8A, ZC3H18, ZC3H8, ZCCHC7, ZCCHC8, ZCWPW1, ZDHHC14, ZDHHC2, ZFAND3, ZFAND6, ZFAT, ZFPM2, ZKSCAN8, ZMAT4, ZMYM1, ZMYM4, ZMYM6, ZMYND11, ZNF112, ZNF148, ZNF235, ZNF248, ZNF263, ZNF280D, ZNF292, ZNF311, ZNF341, ZNF354C, ZNF382, ZNF385B, ZNF385D, ZNF391, ZNF398, ZNF404, ZNF407, ZNF451, ZNF454, ZNF461, ZNF471, ZNF536, ZNF609, ZNF618, ZNF638, ZNF688, ZNF703, ZNF74, ZNF770, ZNF771, ZNF773, ZNF804B, ZNF827, ZNRF3, ZPBP, ZRANB3, ZSCAN16, ZSCAN26, ZSWIM4
Column: 12864_2024_10924_MOESM1_ESM.xlsx-S3_File-Gene_name

Paper: PMC11539683
